Gene lists read by software from the paper's tables and supplementary files (Rummagene). Names were converted to human gene symbols, whatever the organism studied; row order is not kept.

Genes (42): CASP1, CCL3, CCL4, CD80, CD86, CHUK, CTSK, IFNA13, IFNA2, IFNA8, IFNAR2, IKBKE, IL12A, IL1B, IL33, IRAK1, IRAK4, IRF3, LBP, LY96, MAP2K4, MAP3K7, MAPK1, MAVS, MYD88, NFKBIB, PIK3CA, PIK3CB, PIK3CG, POLR3D, POLR3H, TAB1, TAB2, TBK1, TICAM2, TIRAP, TLR1, TLR4, TLR5, TLR6, TLR7, TLR8
Column: 41419_2023_Article_5945.pdf-9-Unnamed_1

Genes (38): ACOX1, ACSL1, ACSL3, ACSL4, ADIPOQ, AGPS, BAAT, CAT, CYP27A1, CYP8B1, DBI, DHRS4, ECH1, ECI2, EHHADH, EPHX2, FABP7, FAR2, GK, GNPAT, HAO1, ME1, MMP1, MPV17, MPV17L, NUDT12, PCK2, PDPK1, PEX11B, PEX13, PEX2, PEX3, PHYH, PPARG, PRDX1, SCD, SOD1, SOD2
Column: 41419_2023_Article_5945.pdf-9-Unnamed_3

Genes (36): ACTG1, ADCY9, ATP6V0A2, ATP6V0D2, ATP6V1A, ATP6V1B2, ATP6V1C1, ATP6V1D, ATP6V1E2, ATP6V1H, BET1, BNIP1, CFTR, ERO1A, GOSR1, GOSR2, KDELR2, PLCG2, PRKACB, PRKACG, PRKCA, PRKCB, SEC22B, SEC61G, SNAP23, SNAP29, STX11, STX19, STX6, STX7, STX8, TJP1, TJP2, VAMP7, VAMP8, VTI1B
Column: 41419_2023_Article_5945.pdf-9-Unnamed_4

Paper: PMC10344878
